Source: Rummagene, which extracts columns of genes from supplementary tables. Genes are given as human symbols even where the study used another organism, and not in the table's order.

Genes (10): SETX, KIF1C, TTPA, SYNE1, SACS, STUB1, ATM, ANO10, COQ8A, SPTBN2
Column: 40035_2021_Article_264.nxml--Gene
Caption: Therefore, **2**  Detailed clinical features of 25 probands with mutation detected by WESARSACSSCAR8SCAR9AOA2SCAR10SCAR14SCAR16AVEDATSPAX2

Genes (9): SYNE1, TTPA, SETX, ANO10, KIF1C, COQ8A, SACS, SPTBN2, STUB1
Column: 40035_2021_Article_264.nxml--Disease
Caption: Therefore, **2**  Detailed clinical features of 25 probands with mutation detected by WESARSACSSCAR8SCAR9AOA2SCAR10SCAR14SCAR16AVEDATSPAX2

Paper: PMC8522248
